Paper: PMC10866978
Gene lists read by software from the paper's tables and supplementary files (Rummagene). Names were converted to human gene symbols, whatever the organism studied; row order is not kept.

Column: 41525_2024_400_MOESM2_ESM.pdf-0-Genes
Genes (11): ATM BARD1 BRCA1 BRCA2 CDH1 MLH1 MSH2 PMS2 PTEN RAD50 TP53
